Gene lists read by software from the paper's tables and supplementary files (Rummagene). Names were converted to human gene symbols, whatever the organism studied; row order is not kept.

Genes (39): ADCY3, ADCY4, CCL19, CCL2, CCL20, CCL21, CCL27, CCL5, CDH1, CLDN10, CLDN4, CLDN7, CLDN8, CXCL12, CXCR4, ERBB2, F2RL1, GBP1, GBP4, GNAI2, GNG11, GNG2, HGF, HIF1A, ICAM1, IGF1, IRF9, MAPK3, OAS3, OCLN, PFKFB3, PIK3CB, PIK3R1, PRKACB, PRKCD, SDC4, SLC2A4, VAV3, VCAM1
Column: OMCL2019-2503924.nxml--Gene
Caption: pathway enrichment analysis and PPI, we finally identified 16 upregulated and 23 downregulated genes (**Table 1**)  Top 39 DEGs with most significant p value and fold changeOCLNCLDN8CLDN10CLDN4CLDN7CDH1PIK3R1ERBB2PIK3CBSLC2A4PRKACBHIF1APFKFB3SDC4F2RL1VAV3CXCR4GNAI2CCL20GNG11GNG2CCL27CCL21CCL19ADCY3ADCY4CXCL12CCL5CCL2ICAM1VCAM1GBP1GBP4IRF9OAS3PRKCDMAPK3IGF1HGF

Paper: PMC6899274
